Paper: PMC13569832
Gene lists read by software from the paper's tables and supplementary files (Rummagene). Names were converted to human gene symbols, whatever the organism studied; row order is not kept.

Column: 41598_2026_62996_MOESM1_ESM.pdf-0-Gene
Genes (8): PLOD2 GAPDH ACTA2 COL3A1 IL6 PDPN RPS27A COL1A1
